Gene lists read by software from the paper's tables and supplementary files (Rummagene). Names were converted to human gene symbols, whatever the organism studied; row order is not kept.

Genes (8): CHMP4C GAPDH YBX1 VEGFA CCL5 IL6 CCL2 KITLG
Column: mmc3.docx-0-Primers

Genes (203): PLEC YWHAE KRT78 RPS2 NACA HBD NOL12 RPL31 ALB KRT4 AZGP1 HSPE1 RPS6 RPL18 KRT8 DSG1 LMNA RPS25 KRT9 KRT7 TUBA3D BLMH ENO1 PSMA6 CCT7 RPL29 S100A7 HSPA5 RPL3 ACTC1 KRT17 ARG1 EZR RPS16 CLIC1 SLC25A5 RPL24 ATP5F1C RPS3A ALDOA RPL32 RPL17 KRT13 RPL10A S100A6 DEFA1 AHSG HSP90AB1 S100A11 PFN1 RPL28 PHB2 RPL8 CHMP4C CASP14 SET YWHAZ RPS13 RPSA KRT6A RPL6 G3BP1 CALML5 SERPINB3 GAPDH HSP90AA1 KRT77 RPL13A HRNR HSP90B1 GSDMA RPL11 RPS4X RBMX LDHA PRDX1 S100A8 KPRP KRT2 HSPD1 JUP RPL7A RPS3 PDIA3 TCP1 CPA4 CDSN TPI1 RPL27A DDX39B GSN RPL18A SBSN LYPLAL1 ATP5F1B H1-1 LTF RPS27A RPS11 ATP5F1A DIMT1 PGAM1 RPL19 PGK1 RPL13 RPS18 ARF3 YWHAB ACTB H1-5 AHNAK G3BP2 DSC1 LGALS7 ACTN4 P4HB CSTA NOP16 KRT6B AHCY KRT5 EEF2 PPIA HSPA1B RPS14 TMEM120A TUBA1B PC RAB15 RPL35 VCP YBX1 ATP5PO HSPB1 TXN RPL9 CFL1 NME1 TKT G6PD H1-3 KRT10 MICAL3 H1-10 FLG2 RPS10 LDHB DSP ARHGEF38 TUBB4B H1-0 CHMP4B DNAJC9 RPS23 RPL21 RPL15 KRT31 RPL26 ANXA2 S100A9 KRT16 CHMP4A GSTP1 HBA1 KRT3 CTSD KRT19 PHB1 PKM SFN SOD1 GPI ANXA1 PSMA8 RPS26 RPL4 PSMA5 HSPA8 RAN CS PABPC1 RPS8 LYZ PKP1 RPL36A HP1BP3 KRT18 PIP RPS7 RPL23A RPS9 RPL12 SERPINB12 PCBP2 KRT14 ANXA5 DCD EIF4A1 EEF1A1 S100P RPL7 KRT80 KRT1
Column: mmc5.xlsx-Flag_Group-Unnamed_5

Genes (185): CSTA ALDOA ETFA PSMA8 PIP DSG1 LYZ DEFA1 RPL10A YWHAZ VCP KRT80 NACA PRDX2 HSPE1 KRT1 SALL2 KRT8 RPL36A PSMA5 KRT10 ZNF451 ATP5F1A HSP90B1 S100A9 NCCRP1 HBB SERPINB12 HBA1 SPRR2G GAPDH SERPINB3 COL1A1 EIF4A2 AHCY DSTN RPL17 SCGB1D2 RPL13 YWHAE PKP1 LAMP1 RPS27A F9 DNAJC9 RPS7 KRT77 KRT2 KRT86 PHB2 DSP RPL21 BRMS1 S100A7 LDHA CDSN HSPD1 RPSA KPLCE RPL35 TGM1 KRT85 ENO1 FLG2 MDH2 LORICRIN IL36G GPI GSDMA LMNA ACTC1 PDIA3 PSMB4 H1-0 CTSD CALML5 SLC25A5 CCT7 KRT9 ATP5PO RPL7A RPS2 RAB1A RPL31 ALB RPL12 NUCLEOLIN RPS3A PKM PPIA KPRP CASP14 RPS23 RPL23A HNRNPK HSP90AB1 KRT16 CCDC117 KRT33B KRT7 KRT18 ATP5F1C RPL4 LDHB S100A8 NME1 HSPA5 DCD TPI1 KRT34 PFN1 CAT HSPB1 TUBA1B H1-3 KRT17 TUBB2A RPS25 HSPA1B HSPA8 EGFR PA2G4 HRNR DDOST RPS5 PRR4 CLIC1 KRT5 RPS13 RPS3 RPS14 EEF1A1 PRDX1 S100A16 RPL9 KRT31 ACTB KRT14 RPL29 AZGP1 KRT78 BLMH HNRNPA2B1 RAB10 SYPL1 LTF ANXA1 CCDC86 ARG1 CPA4 EZR DSC1 RPS9 JUP LCN1 KRT6A RPS11 SBSN SETSIP SFN ACTN4 RPL27A P4HB RPL8 H1-10 RPL7 KRT6B TGM3 ANXA2 GSTP1 S100A6 DIRAS2 ANXA5 TCP1 H1-5 KRT13 GGCT NOP16 ATP5F1B RPL3 RPS6 TXN RPS4X YWHAB PGK1
Column: mmc5.xlsx-IgG_Group-Unnamed_5

Genes (67): RPL13A TKT HP1BP3 RPL18 ARHGEF38 TUBA3D SET RPL6 YBX1 MICAL3 G6PD EEF2 HBD S100A11 DDX39B CHMP4A AHNAK RPS10 GSN RAN CSTA EIF4A1 S100P DIMT1 G3BP2 PHB2 RAB15 CHMP4B H1-10 PSMA6 LYPLAL1 PCBP2 PABPC1 PC H1-1 TUBB4B RPL19 KRT4 KRT19 PLEC RPL32 ARF3 AHSG RPL26 RPL24 KRT31 RPS26 HSP90AA1 SOD1 CFL1 RPL28 LGALS7 RPL15 RPS16 CS CHMP4C PHB1 RPL18A TMEM120A G3BP1 RPS18 NOL12 RPL11 RPS8 KRT3 PGAM1 RBMX
Column: mmc5.xlsx-Differential_proteins-Unnamed_5

Paper: PMC12627866
